Paper: PMC10229111
Source: Rummagene, which extracts columns of genes from supplementary tables. Genes are given as human symbols even where the study used another organism, and not in the table's order.

Column: elife-86394-supp1.xlsx-Sheet1-T_PG_Genes
Caption: able to detect 780 proteins from EVs isolated from only 1 ml of plasma (**Supplementary file 1**)  Protein list identified by mass spectrometry of extracellular vesicles (EVs) isolated from plasma using Tri-Mode Chromatography (TMC)
Genes (639): ALDH1A1, PIGR, INHBC, APOD, GLO1, S100A8, DMBT1, ACTR2, STK10, LGALS3BP, RALA, GLIPR2, PFN1, FCN1, AKAP12, FLNA, FHAD1, WDR1, NME2, GOT1, LAMB1, AGT, RAC2, CP, LGALS3, HLA-A, TAGLN2, CORO1A, CDC5L, PSMB2, HYAL1, MPP1, PTPRC, CA1, LAMB2, STEAP3, A2M, LMAN1, CFHR4, PDCD6IP, DERA, APOA5, SLC44A1, PRSS1, ARRDC1, AK1, PPIA, SERPINC1, YWHAZ, MYCT1, SERPINA1, F8, ANXA2, ITGAM, MAPK1IP1L, ADAMTS13, CETP, NT5E, GNG5, ADAMDEC1, S100A9, MMRN1, SLC4A1, FAM151A, GNPTG, STOM, EHD4, CST3, HEG1, HPN, EIF5A, AQP1, HLA-C, SVEP1, SOD3, PGAM1, SLC1A5, CLIC1, ICAM3, CD5L, BCHE, ITGA2B, SNCA, FABP5, S100A10, HPR, ITGA1, C1S, APOB, GSTO1, LRRC32, FREM2, PRG4, C4BPB, C7, TUBB, RAP2B, DBH, PEF1, S100A6, HPRT1, ICOSLG, MARCO, EHD3, PROS1, CRTAC1, CLDN5, ANPEP, SAA4, CD82, CPN1, DPYSL2, EMILIN3, STX7, ARHGDIA, ACY1, LPA, AGR3, FAT1, CAST, SRGN, MPO, CNDP1, TMBIM1, SRC, SELPLG, C1QB, PPBP, ALAD, NHERF1, PKHD1L1, SIT1, MYO1G, SPARCL1, SERPINF2, SELENBP1, PSMB6, RSU1, CD59, FBLN1, HSP90AA1, XRCC5, LPL, CAMP, QSOX1, KLKB1, TTR, MUC16, GAPDH, HBA2, TFRC, CAPZA2, TXNDC5, RAB1B, SORD, F5, NOTCH3, ALDOA, SLC2A1, C4BPA, FGL1, NAP1L1, FGB, ANXA6, PGLYRP2, ENPEP, VTN, FLOT2, GANAB, CD109, GP9, C2, CA2, AFM, PSMA3, CD53, THBS4, PTPRB, RAB5B, CD14, APMAP, HGFAC, BLVRB, C16orf54, CLTC, LDHB, F13A1, CCNY, PODXL, DBNL, RAB27B, ITGB2, F7, EPS8, GPLD1, ITGB1, GSN, SAA1, TSPAN7, GPNMB, GNAZ, GNB1, PRDX1, F2, ABRACL, PSMA2, HBG2, ADAM10, MUC5B, PSMA5, PECAM1, C3, CAT, PSMA4, APOC3, APOC1, PRSS3, PLVAP, CPB2, SRI, F11R, HP, MEGF8, RAB10, GPI, DYNC1H1, FERMT3, HSPA8, TSPAN14, LDHA, MFAP4, C1QC, SHBG, TSG101, TLN1, TMSB4X, IGLL1, FLOT1, MADCAM1, VASP, C4A, ITGB3, CLTA, CPN2, AHSG, GPRC5C, C8A, SELL, ORM2, LAMA2, GC, TSKU, GDI2, KRAS, CD151, ATP2B4, CDHR5, B4GALT1, CAVIN2, VCL, C8B, SMIM1, CD34, HLA-B, DMKN, TTYH3, MASP2, RHOG, LAMC1, PON3, MIF, NIF3L1, WARS1, PLEK, USP32, C1QA, GNA13, ANXA1, KCTD12, PTPRJ, LTBP1, SERPING1, PYGL, CNTN1, DPP4, RAB1A, CNN2, LCN2, IGSF8, PTGDS, SCGB3A1, AMBP, LAMP2, GNAI3, KNG1, LRG1, HMCN2, TUBA4A, BST2, BCAM, DDI2, LOC102724971, MYL6, HSPB1, C1orf56, VWF, TNXB, NOTCH4, KLK11, ANGPTL6, SNAP23, PTPRA, SLC46A1, CD44, PCMT1, PLG, PSMA1, TMSB10, C4B_2, DDT, MINPP1, YWHAB, FCN2, ACTN1, CTSD, F13B, PARVB, ATP1B3, MME, STXBP3, POSTN, RDX, UGP2, MAN1A1, LUM, PGK1, VCAN, LCP1, C1RL, PSMB5, RAC1, BASP1, TYMP, SELENOF, SERPINF1, SDCBP, PRDX6, ALDH16A1, COLEC10, B2M, AGRN, ABCB11, TNN, C9, ST13, S100A11, SERPINA4, ENO1, LCAT, HBB, GYPC, OSTF1, FGG, CFI, ARPC3, CAND1, EPB42, LBP, MUC1, AHSP, PSMA6, GP5, FTL, ARHGDIB, ICAM2, IQGAP1, IGL, CKMT1B, CES1, PTPN6, PI16, THBS1, PCDH18, CD81, GPRC5B, CAPN1, PARK7, FBLN2, TF, RAN, TPI1, TNC, SSC5D, NPTXR, FCGR3A, CFH, JCHAIN, GPX1, BIN2, HBG1, CFHR1, FCN3, STX11, EVA1B, FCGBP, CFD, GNAS, VPS28, SERPIND1, NDRG1, SERPINA10, SERPINA6, ALPL, APOC4, SERPINA5, PON1, NPTX2, BPIFB1, IGFBP6, APOH, APOE, SAA2, APOL1, ARPC4, SLC7A1, AMOTL1, ITGAL, VCAM1, PSMB3, S100A4, EFEMP1, GGT1, F11, RNH1, PIP4K2A, VNN1, LTA4H, HBD, ITIH4, OVGP1, SERPINA3, ANXA4, PLTP, COL18A1, SERPINA11, ITGA2, CD36, ILK, PDIA3, TGFBI, ABI3BP, BPGM, CAPZB, ANXA7, FAT4, ADIPOQ, EHD1, TUBB1, HPX, SDC1, XPNPEP2, PDCD6, C5, FOLH1, CTSG, CD99, SLC3A2, COMP, MBL2, ALB, COG4, RAB7A, NUCB1, GYPA, CFB, BTD, DCXR, OIT3, SVIP, NID1, COL6A2, COL6A1, CORO1C, PLSCR3, CD9, TUBA1B, PSMB1, SPP2, TUBB4B, GOLM1, ARG1, FN1, GP1BA, STXBP2, SELENOP, PDGFRB, APOA1, ATRN, PKD1, ADGRG6, CPNE3, FBP1, FGA, ABI1, MSN, TUT4, RBP4, ECM1, ALDOB, EZR, GNAQ, APOA2, UBE2V1, COL6A3, APOF, FCAMR, HRNR, RAB5C, NPTX1, MASP1, PTX3, CFL1, C6, MST1, MAN2A1, APCS, PSMA7, GNAI2, EFNB1, LOC102723407, ITIH2, HRG, GPX3, CD58, ITGA6, EPB41, ITIH1, TRHDE, VCP, CPNE1, INHBE, APOA4, VIM, ANK1, PTPRZ1, PRDX2, CRP, COLEC11, SH3BGRL3, ITGA4, PLXDC2, DCD, ACTB, GSTP1, COL5A1, APOC2, ARPC1B, CAPZA1, RAP1B, MFGE8, LRP1, PLA2G7, MMRN2, PRKAR1A, OAF, ITLN1, ACHE, COL4A2, ST3GAL6, PNPLA8, AIDA, CDC42, MMP2, HSPG2, C1R, ANXA5, CAP1, IGFBP3, HSP90AB1, P4HB, MYH9, CFHR5, SERPINA7, ATP1A1, APOM, OGN, TPM3, CYFIP1, ANXA11, ACO1, AZGP1, BSG, ZYX, ITIH3, CDH5, VTA1, RELN, PRSS2, YWHAE, CD37, LYZ, C8G, CLU, F12, PGD, IGFALS, RARRES2, ACAN, CD47, APLP1, ICAM1, LYN, TSPAN9, TPM4, PNP, TNR, SACS, A1BG, PPP2R1A, NHERF2, GP1BB, HSPA5, MUC2, YWHAH, SOD2, SERPINB1, PTPRG, MDH1, PZP, FETUB, PKM, PTPRCAP, BAIAP2, PCYOX1, ADAMTS2, ORM1, CHL1, LCK, SFTPD
